Source: Rummagene, which extracts columns of genes from supplementary tables. Genes are given as human symbols even where the study used another organism, and not in the table's order.

Genes (103): CCL4, GZMK, GIMAP7, RASA1, OAS1, FAS, SERPINB9, HIF1A, CD200, IKZF3, CAPG, SMIM24, IER5L, EOMES, RAP2A, AP1S2, TLN1, E2F2, ITGA4, CCR5, CST7, PYCARD, COTL1, ATXN1, CASP1, TOX2, LPIN2, IKZF2, FOS, ACOT7, CRIP1, MYO1F, GZMB, SLC4A7, GAPDH, SYT11, GLRX, NR4A2, LGALS1, DNAJC1, XAF1, NKG7, TM6SF1, SH2D1A, SERPINB6, SMPDL3A, BCL3, ACTG1, GPR18, S100A10, CD5, RNASET2, ENTPD1, CD52, KLC3, SH2D2A, S100A4, S100A11, RILPL2, ITGAL, TMEM14C, MYO1G, CD38, PHACTR2, MYADM, BATF, IRF1, DAPK2, HAVCR2, ARID5B, CD7, RASA3, TOX, MXD4, PKP3, MCM6, PGLYRP1, S100A6, CXCR3, NR4A1, TIGIT, ICAM1, LAG3, NCALD, LIME1, FLNA, COMT, KLRD1, CASP3, CARD16, GLCCI1, TRIM5, CCL4L2, RUNX2, UBASH3B, UCP2, DNAJC9, DUSP4, BCL2A1, PSMA4, IER3, ATOX1, HLA-E
Column: JEM_20221920_TableS3.xlsx-CD8_texh_upregulated-HGNC_symbol
Caption: person. Gene signature from terminally exhausted/effector-like T cells from NOD can be found in **Table S3**  describes the genes comprising the signature derived from the NOD terminally exhausted/effector-like cluster  Click here for additional data file

Genes (70): ANXA5, SH2D1A, CST7, XCL2, CAPG, IFITM10, CKB, CCL4, TNF, UCP2, IL2RB, MYH9, ABI3, KLRC1, CD8A, JUNB, SELENOM, SEMA4A, CXCR6, TGFBR3, SYTL2, ATP5IF1, KLRC4-KLRK1, PRDX5, GZMK, EOMES, IER3, TNFSF10, CAMK2N1, MAPK3, CRIM1, KLRD1, NCOA7, FMC1, TNFRSF1A, HSPE1, GOLIM4, PDCD1, CST3, SAT1, ST6GALNAC2, FBL, NKG7, SYT11, METRNL, RGS1, NSMAF, ACTN2, DYNLL2, BCL2, PRF1, ZFP36, ST3GAL6, NAB1, LARS2, ITGA1, HOPX, TIGIT, HSP90AA1, TUBB, CISH, YBX1, CD38, MT-ND5, DUSP2, SNTB2, ENTPD1, BHLHE40, CD7, IER5L
Column: JEM_20221920_TableS4.xlsx-CD8_eff_upregulated-HGNC_symbol
Caption: in Table S3, and effector CD8+ T cells from NOD can be found in **Table S4**  describes the genes comprising the gene signature derived from the NOD effector cluster  Click here for additional data file

Paper: PMC10336233
